Paper: PMC7502792
Source: Rummagene, which extracts columns of genes from supplementary tables. Genes are given as human symbols even where the study used another organism, and not in the table's order.

Column: mmc3.docx-0-Genes; mmc2.docx-0-Genes
Genes (27): BAX, CALB1, CALB2, CSPG4, DCX, EOMES, FABP7, FGF2, GFAP, MAP2, MCM2, NEUROD1, OLIG2, PAX6, PCNA, PDGFRA, PROX1, RBFOX3, S100B, SEMA3C, SOX1, SOX2, SOX4, STMN2, TP53, TUBB3, VEGFA
